Source: Rummagene, which extracts columns of genes from supplementary tables. Genes are given as human symbols even where the study used another organism, and not in the table's order.

Genes (19): PPP1R14A EXT1 PPP1R3C SYT11 CAMK2N1 ALDH1A3 MUC4 CGNL1 TPM1 SNCAIP RNF150 PRRX1 FAT1 MAP1LC3A PHF21B TMEM44 DLC1 PLOD2 A2M
Column: ol-09-04-1691.pdf-1-Gene

Paper: PMC4356325
